Paper: PMC10355042 (part 2 of 2)
Source: Rummagene, which extracts columns of genes from supplementary tables. Genes are given as human symbols even where the study used another organism, and not in the table's order.

Column: 13024_2023_638_MOESM1_ESM.xlsx-8_Cell_Type_Marker_List-Unnamed_3
Genes (987): TMEM200B DLG1 OSBPL6 EPB41L3 CLEC3B SMYD2 ELOVL6 ITGAV ATRN CD9 TBC1D8 G0S2 BRINP1 NAP1L5 CHST8 NOB1 FA2H PDCD4 KLK6 GAS2 TMOD1 PLEKHA1 EMB RAP1GAP2 SLITRK3 RXRG PLCB1 SRPX2 SPA17 ARHGEF37 PSTPIP2 PROKR1 ADAM12 LMCD1 OTUD7B DYNLL2 CPQ LTK PRR16 NUP210 CHST6 CA14 PDGFRA CLDN14 CDH11 FANCD2 SAPCD2 SYCP3 GP1BB USP32 PRKG1 FAM149A CTNNAL1 CCL11 ALX4 CIMAP1D PLEKHM1 NGB FIGNL1 PCMTD2 FAM89A GNG13 CCNQ TBC1D14 RFC3 PRR18 SCD SPON1 KAZN IGSF8 KL FBLN7 CHST3 PABIR1 ANO2 WNT10A SEPTIN8 KCNIP3 SOWAHA BCAR1 DYNC2LI1 ZNF648 TMEM196 ELOVL4 PLAAT3 SNX30 ZNF579 ZNF791 GNE CHRM1 DOCK9 GPR158 LRRTM3 SLC22A23 URM1 RAPGEF4 LGR5 MYO1D URI1 CNTN2 CHN2 CHRNA4 SNX11 H4C9 GNG8 NTN1 GTF2H4 TM7SF3 PCDHB2 PLEKHH1 KCNH8 NEFL GRIK4 C10orf90 NUDT17 CD70 S100A13 NRDC NKX2-2 FYN CYFIP2 CNTN6 NOL3 ADRA1D PIGQ ATP6V0A2 WASF1 GSX1 ALDH1L2 CPZ ITGB4 TNFRSF13C S100A1 DOCK6 TBC1D5 PRSS50 ALAS2 NFASC CDK14 ADAM19 CENPB MRGPRF GNAT1 VLDLR SERPINA3 TBC1D9B CRYAB PPP1R17 CNTN4 PINK1 WDHD1 USP16 SH3D19 ARL2 RASL12 RAB27B SRPK3 AMPD3 SLITRK1 RIPPLY2 NDRG1 MAGEH1 ATP10B PPP1R14C MARVELD3 FBXO7 ZNF281 HAPLN2 LPO KLC3 MIF4GD COL1A2 GNPTAB RRAS2 INPP5B PTK7 SAMD4B PLXNB3 RYR3 HROB ZCCHC17 IFIT2 SNX32 PRIM1 H2BC10 LUM CP PUS7 JAM3 SZT2 PPFIA3 NINJ2 CALCRL TNS3 RTKN IFFO1 BCAS1 GSTP1 TMEM9 ARSJ CASKIN2 SULF2 TMEM132B LRRTM4 CEMIP2 ROCK1 SHROOM3 AGAP2 MOG ITGB7 LRRC17 ARL2BP ST8SIA1 COL13A1 PKD2L1 CYP2J2 PLIN3 DENND2A LRRTM1 PCDHB11 ASNS STXBP6 PRSS41 PNLIP PLK1 NCALD NELL2 ITGB8 TACC2 SYDE2 ASPDH SPSB1 TCEAL5 GNB4 PIK3R3 KCTD4 FAM114A1 KLHL13 SGCZ SDR42E1 AEBP1 CYS1 GPRC5B IBSP ZNF276 ISG20 MFAP4 MSC CADM4 COL12A1 ATP2B3 CTNNA3 FRMD5 EPCAM EDA2R LRRC8B CHRNE SLC13A4 KCTD13 LMO1 CSPG5 INF2 CDCA8 RABGAP1L KATNAL1 EFNB3 R3HDM1 IL17D ARHGEF10L SYNPO SMARCB1 TLCD3A ENDOD1 PHLDB1 FNTA MAL FGF22 CA10 KANK1 DHCR24 CDO1 XRCC3 BRINP3 ASB18 RGS6 PCBD1 CNP SLPI RAP1GAP ADAP1 GPR62 PCDH7 PPP3R2 EFEMP1 MATN4 SLC5A11 SOX8 ERMN KIF2C FKBP1A MAP4 CHAF1A SEMA4D SLC4A8 TRIM27 HCN2 EXTL1 GALNT16 VSTM2B ANKS1B STAM GALNT10 FAM169A RAB4A ACE KRT17 COL20A1 GRB14 FAM163A ABCA2 SYTL5 PSRC1 INSYN2B GALNT6 RFTN1 NXPH1 PSIP1 GAB1 PPP4R4 COL2A1 TCF7L2 RNF122 EIF1B HIF1AN APOD PBK ITGAD GSN FAM180A SNX25 TPPP MYLK3 CCND1 TMEM26 NMNAT2 CENPN KIAA0930 CDC7 CNKSR3 ZZEF1 PYCR1 RUNX2 RND2 PPFIBP1 OPCML TUB MICAL3 LBH SEMA3E UBE2J2 DICER1 RAB33A CRCP ANKRD28 XKR5 GUCY2F H2AC18 NHSL2 H2AC20 RNF220 SLITRK4 CDH6 MAPK8IP1 GALE DTD1 DBNDD2 COBL KHDRBS2 IQCJ PCOLCE LDLR TCEAL6 DOHH DLGAP5 ACY3 CLGN FCHSD2 DNAJB2 TMEM132D GPR17 SNTG1 DPH5 FMNL2 STEAP1 EFR3B RRM2 HEATR3 MB21D2 DLL1 CMTM4 KIF13B SAPCD1 EML1 ADAM9 ASIC4 HS3ST1 SYNJ2 PPP2R3A DMRTA1 SIX4 LRRN1 VAMP1 CHADL DOCK3 SLC24A4 OLIG2 INPPL1 HIP1R SEPTIN5 TMEM132E H4C6 ADAM11 ACOT7 RHOU POLG UHRF1 GSDME DESI1 PCDH15 ANK1 DERL3 PRC1 GGCT SHISA7 LPAR3 ETV1 COL11A2 DLK2 POPDC1 GRHPR INHBC NMRAL1 SLC45A3 DENND11 UST SSTR1 LHFPL3 DNAH10 LMNB1 KCNK1 PARVB LIMS2 RHBDL2 PACS2 MCM6 GFRA2 MACROD2 LARP6 SERPINE2 MAGI2 RTL4 CORIN PTOV1 SRD5A1 EXTL2 ITGA8 VCAN GRIK3 MDK SOX6 PHF12 SEPTIN4 GBP6 DNAI2 PHOSPHO1 CASR STRN DDX43 MAP1LC3B CENPM FNTB SLCO3A1 FBXO17 EFS GRXCR2 LCORL GAMT CARNS1 CA2 MYBL1 PTPRO LYPD1 ITIH5 SCN1A GPATCH11 ADAMTS2 GNPTG LYPD3 GJC3 SLC41A2 ATG101 KBTBD7 KIAA1549 SAXO6 COL3A1 QDPR MATN1 GALNT13 NKAIN1 MMP15 EPB41L2 GFRA1 ARFGEF3 MYBPC1 DHRS13 PCNX3 SOX3 ZFP41 SLC12A2 SNX15 ABTB2 DLL3 TP53INP2 QPCT ELFN2 PDE4B SERPINB1 DCAF12L2 SHISA8 GPR75 C1orf116 NRG2 E2F8 CILK1 NAV2 KIF5A COL9A3 PCBP4 CETN2 FSD1 PRICKLE1 ALDH18A1 LRRN3 FRYL TAF9B TMEM255B COL26A1 OPALIN FOXM1 FBXO36 CREG2 SOX10 NUF2 ITPR2 LNX1 ASCL1 ARSG MMP23B SDC3 CHTF18 NMRK1 PTER RECQL TMCC3 EXOG MINK1 BGLAP CNTN1 HOXD1 RAP2A CDV3 KCNMB4 NUDT8 NCAM2 LOX ADO FAM3C AFAP1L2 RLBP1 ITIH2 AQP3 TMF1 SYCE2 NEUROG2 SNX22 FAR1 TFEB TMEM179 DAPK2 ABCA8 ANO3 NRTN MBP TMEM108 DOCK5 B3GNT7 SCEL SH3BP4 TSPO2 SLC22A6 INSC EPB41L1 PLEKHB1 S100A4 GLRB S1PR5 APH1B PRELP PRKG2 EHD3 USP54 ADI1 GSS PVALB FRMD7 DUSP9 RAB39B ASIC1 GRIN3A UBR3 RNF7 APLP1 TMEM151A SEMA5A CPOX EPB41 C1QL1 KLHDC4 MAFA CENPK KCNK10 ANLN PRR5L LRRC42 EFHD1 CMIP CAMSAP2 ADSS1 MOBP PRKCQ AGAP1 PALM2AKAP2 SLC4A1 DDC ONECUT2 MBNL2 DPP10 LIX1L TSHZ3 LLPH PDLIM2 SLC22A3 ASIC2 ABCA6 RACGAP1 B3GAT2 SLC48A1 PTPDC1 GPR37 H2AC16 TNPO1 SCFD2 TPPP3 B3GNT6 HYPK ZDHHC23 TF SH3RF1 STK33 RRM1 ENPP6 APBB1 TMEM100 STMN4 MMP17 HHATL MKX UCN NPSR1 ZDHHC2 CKAP2L IMP4 INAVA PCDHGB6 KNTC1 MRPS18B SEMA6A MTAP LIG1 CLDN11 H2BC17 RCN1 RALGPS1 STK39 RAPGEF1 ALDH1A2 NEU4 BPGM UNC80 PAPSS1 S100A3 KIF19 ATP5MJ SLC1A1 RAB37 ADAMTSL4 TCFL5 TBX18 SHROOM2 MEGF11 BFSP2 ENPP2 OLFM2 BMP4 DGAT1 NOP53 TRAK2 ACSL3 PHLDA3 SLC6A19 EXO1 TPX2 PIGZ ASPA FAM178B C1QTNF2 CHD1 HTR5A TMEM121 AGO3 KCTD15 ADORA1 TPD52L2 PELI1 B3GALT5 SEMA4F LRRC4C MICALL1 NLGN3 ARHGEF10 LYPD6 SGK2 ARHGAP31 SORCS3 PDZRN4 RICTOR MC4R COL1A1 GRIA3 ETNPPL IGSF9B IGF2 KCNJ16 LGI3 CDC25C HIP1 ADCY3 TNR FHL2 FEM1B AARD PLPP4 PCYT2 NUDT18 RNF43 ECT2 MYRF OMP CHST11 TRAF4 MYCL CACNA2D4 AFG1L CCN6 SH3GL3 ABI2 SLC25A13 FANCA PID1 PODN DPP6 ZNF462 CSMD3 TBC1D23 C1QL2 CERS2 DUSP15 SP7 MMP16 UTP14C TMEM266 SELENOI FAH SPC24 SERPIND1 HR AMD1 ZNF365 TMEM132C LAD1 CCNA2 MTMR7 FRMD4A TBC1D19 CDC37L1 DNAH5 H2BC6 PLEKHN1 TDRD7 MATN2 PCDHB4 PLAAT1 ETNK2 WFIKKN1 SSH3 MIGA1 MPZ LSAMP WNT6 MAPKAP1 TMEM255A SMTNL2 GPRASP3 PPFIBP2 COLEC11 GALNT3 SLC6A13 CENPV ADAM22 DDX25 KIFC1 SECISBP2L CAPN5 NKX6-2 EME1 VPS13B PPP1R14A SCRG1 SERINC2 CSRP1 SLC35F1 DNAH7 GPT2 PCDH20 RAD51 VMP1 CCDC13 GSX2 ZDHHC15 JOSD2 ATP7B PRKCB SI JMY RHPN2 UGT8 KRT1 PKIA TMCC1 ADAMTS4 UBL3 USP24 SGCD ST18 VIPR2 PLP1 GMDS FEZ1 MCM10 MCF2 DDX59 MYT1 XPO6 OBI1 SULF1 YTHDC2 ZCCHC24 ZDHHC14 DNM3 MINDY1 DCT SHC4 C1QL3 ABHD5 KCND2 P3H4 CKAP2 ADAMTSL3 CLXN CHDH IL17RB BBS7 CHPT1 ADGRL3 GNG12 RPRM ME3 GFOD2 RASGRF1 TSGA13 PRR11 CDC42EP2 CDK18 SSTR3 TMPRSS5 GJB1 PRIM2 MCM5 TUBB4A AGPAT4 TMEM40 IL1RAP VAT1L DSCC1 CSPG4 PHF6 ACAP3 EMID1 HPCAL4 EPN2 UBAP1 ZFHX4 RSAD2 GFOD1 MC5R GNA12 SLAIN1 RAD54L XYLT1 PANK3 TMEM163 LINGO3 CCDC167 KIF13A DCN DNAJA4 KNDC1 CDCA3 KIF18B CMTM5 NKX2-8 NPTX2 MAG BRCA1 WNT4 S100A14 RNF128 SMOC1 GABRA3 S100A16 TYW5 NEO1 TAFA4 ASB13 CAPN6 SLC16A8 PCSK1N NCEH1 RIMBP3 SLC44A1 GPAT3 LRFN2 MAP1A CALHM5 EMILIN3 CACNG4 SPSB4 SLC27A6 SIRT2 CCNB1 PTGER2 UGDH IRX1 LDB3 DPYD BACE1 OLIG1 SIKE1 STK32A FBN1 PUS7L NECAB2 CDR2L TSPAN2 TBC1D22B PPP1R16B GLTP

Column: 13024_2023_638_MOESM1_ESM.xlsx-8_Cell_Type_Marker_List-Unnamed_4
Genes (1029): GINM1 ELK4 GADD45A PTGES GATA3 TRPM6 TFRC LAMC1 TGFBR3 ADGRL4 RIPOR1 RBMS2 CRYBB3 ST3GAL6 GALNT18 SLC25A20 PDGFD NCK1 OSMR APBB2 LIPC PHLDB2 WNT5B LMBR1 CCDC126 HLA-A ASPN TBC1D2 MPP7 SESTD1 HELZ2 MARVELD1 TRIM69 GIMAP4 CDK1 DES SLC2A1 MECOM CTSW BTBD7 CCM2L CA4 CNOT6L GYPC SEPTIN10 TCEAL9 AFDN ASB4 PAWR RAB29 TSPAN5 GIMAP1-GIMAP5 TUT7 TMEM71 SPOCK2 ABCC4 CLEC14A KLRG1 UNC45B CHST9 COL14A1 RPS24 NET1 MMRN2 SLC25A24 ARID5A MYL12A SERPINB9 PPIC GPR143 IFI44 NOS2 USP6NL FEM1C FGFR4 SLC6A6 ADGRL2 NUBPL NOMO1 BNIP3L NR1H3 TRIP10 SHROOM1 ATP10A ITGA2B CYSLTR2 CLEC1A SLC16A11 HMGCS2 UBXN10 CD34 LIMS1 GNG11 XIAP MUSTN1 RFLNB GTF2E2 OAS1 SPMIP8 CD27 NOX4 UACA TFPI ACTR3 GSTM1 FZD6 NIBAN1 EGFLAM FLVCR2 SGMS2 MLKL HSPB1 ERG RAD51AP1 PLP2 RD3 ANXA6 KANK3 USP53 SERTAD1 MGST2 NOSTRIN DUSP23 CD93 ANGPT2 SLC7A5 CLIC6 CAVIN1 CCDC141 PTPRK EXOC3L1 TNS1 USHBP1 SHROOM4 ESYT1 MAN2A1 ACACB SLC23A3 ACSS3 SLC16A2 DYSF NRIP1 H3C13 HIGD1B SDCBP2 KCNG2 HYAL2 RASSF3 PGM5 ITGA1 TMEM88 LRRC8C VEGFC LALBA SH3TC2 PDCD10 CD2AP RPF1 ACKR4 LAMA1 ITM2A EBF1 PDIA5 NOTUM MARVELD2 SNAI2 PPP1R13B RAP1B REC8 CTHRC1 AFAP1L1 RHOJ SLC67A1 WFDC1 ADCY4 DGKH P2RY14 NXPE2 SIGIRR LYSMD3 ZIC3 ISM1 TSPAN13 LMO2 IQGAP1 BNIP2 TMEM204 NME2 TAF7 ETS1 RASIP1 MYL11 PRELID2 PECAM1 THBD CHEK2 CYTL1 ANXA5 FYRD1 RAB11FIP1 LAMB1 EPAS1 OSBPL9 HEPH PLVAP PALMD IFITM2 GRK5 DLC1 GPRC5A FBXL12 CAST ARHGAP28 NSMCE1 SLK DDX10 ACVRL1 SLFN12L IFIH1 CLCA2 POLK PTPRB PRKD2 SLC35D2 LIPT2 MAGIX FRMD4B DERA PIR MYL6 MALT1 LEPR TBX3 SPON2 SECTM1 CDKN2A IL27RA MOSPD1 GIMAP6 MTUS1 HTR2A CCNG2 CEBPD CASP8 PLEKHG5 NPR3 TSHZ2 ENDOU PRRG2 UTP14A AGFG1 ST8SIA6 RHOD SLC40A1 PHACTR2 KLF11 DUSP6 ARL4A CD69 CKS2 SLCO1C1 RBPMS IRX3 DMGDH TNFAIP1 VIM PROP1 ARPC3 RAB12 TBX1 PPEF1 VTN AOC3 KCNA5 KTI12 NXN GNG5 DNAH6 HSPB8 CAPG RPL35 SLCO1B3 CAVIN3 AMMECR1 PLS3 COX4I2 VIL1 TCF23 SLC35F2 ADH1C ADGRG3 ACTN1 GSTT2 ASCC3 TSC22D1 IGSF5 ZNF277 SEM1 GARIN1A TTC32 REM1 TLNRD1 RNF144B ESAM TRIOBP RPL38 TBX4 NRP1 GMNN EFCC1 OCLN ZDHHC20 LTBP4 CASQ2 C16orf89 ADM ROCK2 VAMP5 PRICKLE3 SLC43A3 MYZAP HTRA3 LMNTD1 RASSF1 RXFP4 PIP5K1B RGS12 STAP2 STEAP4 GPER1 IL1R1 TRIM16 DNAJC2 SOX7 GRP GIPC3 PROM1 ENPP3 PIK3R6 GBP5 PSORS1C2 CYP39A1 PTPRG SLAIN2 GASK1B EMCN IL2RG ATP11C PRND HMCN1 ABCC6 CREM USP3 SLCO2A1 NOXO1 EIF3M PIP5K1A TCP11L2 SYAP1 ATP7A CASP6 LAMA5 SLC19A3 TMEM123 CAV1 ALKBH2 USP43 FGFBP1 LOXL4 CRK C12orf57 BTF3 SOX18 BPIFB1 ETS2 KCNE3 MICB DDI2 SMAD6 ODC1 SLC5A5 OR2V1 RPS18 TNFSF10 LNX2 PIEZO2 SLC5A6 SLC16A9 SLC31A1 BAG2 CPA1 RHOC GCNT2 N4BP3 NLRC3 EGFL8 CYYR1 CHMP2B PCDH12 ART3 LEF1 ADAMTSL2 CDC42EP5 OSTC NID1 SNRPB2 PTPRM IFITM3 GCHFR HSD3B7 IPMK BICDL2 SCGB3A1 MAP4K2 NOS3 WWC2 SLFN5 IL20RB BAMBI RAD51B IRF7 IL15 CD109 DENND5B ITGA4 SEC61B EIF3H NID2 TMOD3 GATA2 SOX17 MYL9 PGM1 KCP ENOX2 ACTA2 HSPB2 CYP8B1 FOXL2 GJA4 TES ZFAND2A HOPX HEG1 ADORA2A ANKRD37 ECSCR FREM1 FLRT2 CDHR4 MTFR1 ELK3 MYCT1 ENPEP MPRIP BOK SYNJ2BP PSMA8 CSRP2 POU2AF1 SLC38A11 VWF RNF19A KLHL4 FBLN5 FGD5 VSIG2 SELE NAA38 CCR10 PDE2A EXOC5 SNRK PRAMEF8 RNASEH2C RFLNA NMI APOL2 RBP7 FOXQ1 ABCA4 PTBP3 AMDHD1 CALR3 NOCT PNPLA6 CHIC2 TBX2 JAK2 TRIM5 SLC39A10 CRYBG3 IL6 A3GALT2 ITSN2 FUT4 RNF183 LRRC18 DAB2 TEAD2 ARHGAP18 PLTP PTGS2 AKAP12 PLPP6 RPH3AL SUGT1 CKS1B PDE7B UQCC3 CTNNA1 LTA4H PCDH19 PRKCH LY6G5C IL13RA1 RPS6KA3 ELF1 OR2AT4 SEMA4C CTTNBP2NL FKBP10 SEMA7A COBLL1 SRPRA HSPA12B EPS8L2 SNTB2 RASSF9 SLC31A2 STARD13 LY75 ATOX1 PPM1J KCNJ15 ESM1 MEOX1 FAM110D C1orf54 NOTCH4 NCAPH SELP MEGF6 LRRC55 CD320 RALY RPSA TPK1 DNAJC10 SAMD9L DRAM2 GIMAP8 F2RL3 ACER2 RAMP2 CALU TRIM25 TCEA1 CDKN2B FLT1 CNN2 PKN3 CALML4 STK3 LURAP1L AHNAK APCDD1 PLEKHH2 SGMS1 COL4A3 SLC16A4 KDR TMTC2 ALOX12 ITPRIP FAM162B STOM SEC61G PPP1R2 SH3BP5 GLIPR2 OFD1 SEMA3G GBE1 DBH CMTM8 FZD4 ITPR1 ARMC10 EDN3 KCNRG CD55 FKBPL TECRL KCNMB1 SLC22A8 SPTBN1 PREX2 PDE5A B3GNT2 SLC9A2 SLC6A20 ATP13A5 ANXA1 EXOC6 SMOC2 NUDT14 TXN POMC GDPD3 PGLYRP1 JAG1 RMND5B APOOL TNS2 PTPN12 NSA2 TAX1BP3 TANGO6 GLYATL3 BCHE BCAM PALM2AKAP2 KITLG C1QTNF9B WWTR1 HHEX COL4A2 NOD1 UTRN FAR2 IGBP1 RPL4 ABLIM1 FOXF1 NT5DC1 NUP37 PNRC2 USP18 NPR1 ARHGAP29 ADGRA2 FAP GRB10 BMPR2 IGF1R FLNB NPM1 CLDN6 SRMS TCAF2 LRRC32 MPP1 RAPGEF6 PSMC3IP RPS16 CCL19 JAG2 ABCG2 TIPE1 RIGI EIF3E MYOF COL28A1 BCL6B RET ADIPOR1 ARHGEF15 IL3RA ICAM2 CD151 TIMP1 CASP7 CTNNB1 FILIP1L IL17RE SLC66A2 UBXN2A LBP COXFA4L3 MRTFB PHACTR4 RASGRP3 RGL1 DRC9 STOX1 KCNJ8 INSR CD300LG CEACAM1 CUTC PROCR ESYT2 RIPPLY3 CFI TMOD4 HIC1 TBC1D1 CHRNB1 CA5A SPATA4 ERICH1 SSU72 FLNA EPOR PAQR5 ANPEP POLR2K APLNR TJP1 CD248 CDKN3 AQP11 ENG E2F7 VANGL1 CXCL2 SYTL4 LAMA4 F5 CIMAP1B ACE2 SH3BGRL ANO1 MSMP ISYNA1 VWA3A SLC39A8 A4GALT TNFRSF18 PRCP PARD6G GJA5 ANXA3 MMP28 PAK1IP1 CAV2 ADAM10 CCDC125 PTGFRN IFNAR1 PLA2G2F DLL4 FRK CR1L RAI14 FBXL8 APLN FAM111A H2AC4 PLA1A ADAMTS9 TBXA2R AHR PLXND1 KCTD10 CAPN12 TACR3 GPCPD1 FKBP7 CCDC85A YBX3 IGFBP7 MBD2 CISH NHERF2 LZTS1 ECM1 CLEC1B SLC38A2 TINAGL1 IL17RC ST8SIA4 TAGLN2 KCNQ1 EMP1 LDHA SERPINH1 DEF6 TAMALIN MAMSTR SMTN SAV1 MYL4 ECM2 RDM1 COXFA4L2 SNX7 FN1 CRTAP NAALAD2 PLK2 SHE NODAL KCNJ2 PCDH1 DTX3L SERPINB6 DNASE1L1 DGKA TFPI2 GRB7 HMG20B DPP4 SYT15 GABPB1 TTR DAPL1 MEF2A CDH5 GJC1 TPD52L1 COL18A1 OGN MYLK BEND5 TRIM56 SLC52A2 INSL3 BMX SCARB1 DENND2C CNOT12 TEAD4 CLDN5 RPL23 ECE1 MUC13 TIMM10B MANSC1 PDLIM1 ABCB1 F2R LYPLA1 BCL10 CSF3 MALL MIPOL1 GARIN4 MAOA G6PC1 MTMR6 YES1 TM4SF1 TNFRSF11B EGFL7 MAPK12 LAMB2 WDR86 TNFRSF25 RASD1 FILIP1 XAF1 CARD10 CD40 FAM43A AURKB STRA6 CLEC9A GOLIM4 TTC7B SPATA6 COL4A1 RAPGEF5 CAVIN2 SLC7A1 GIMAP1 KIF26A ADGRE5 TIAM1 SOD3 ADGRF5 ANGPTL4 PREP FLT4 POMP POP5 EFNA1 RPS7 APOA1 SELENOP FOXF2 GBP6 CGNL1 CCL20 LDLRAD3 CDC42EP3 NRBP1 RPAP3 SOX13 SCARF1 SLC38A5 ZFP69 TYMS SEPTIN1 RAB13 SERPINA1 DUSP22 LUZP1 CXCR4 GGACT RTP4 AJUBA DENND3 KIAA1217 TGFB1I1 ST3GAL1 TIE1 TEK DCBLD1 EEF2KMT WEE1 ACTN4 BSPRY TMEM45A C8G LSR SDCBP TRIB3 MOGAT2 SLC16A1 VWA1 HBP1 TSPAN18 RPL27 FOXC1 CLIC5 TCEA3 HSF4 ADGRG6 FCHO2 RAB42 DHX40 ABCC9 RGS5 FLI1 ITGB1 MFSD6L ANO6 ANXA11 COX7B HAUS1 F2RL1 UBE2D3 ADAMTS8 BEST1 RPL37 RPL17 ANXA7 TMIGD1 MFSD2A DEGS2 DOK4 EHD2 PARP9 THSD1 PAPLN FAM124B MMRN1 EPHB4 PHF7 LOXL2 MGP GPR4 MYH10 SLCO1A2 ANTXR2 KCNJ14 HDAC7 IMPDH1 RPS27L LRP8 GALNT15 KCNK5 CLINT1 DNMT3B PTGIS ACOT9 RPL31 RIPK1 TMEM154 TNFRSF8 PEAR1 TNFRSF10A KANK4 UBE2L6 TCF15 ARHGEF5 AVPI1 MMP25 TMEM98 SLC35B3 APOLD1 LPAR6 ITGB3BP UBALD2 ZNF366 SGPP2 HPRT1 HSPG2 BSG RBP1 EVA1B ANXA2 RRAS MYO1B MYO1E SLC30A1 MSX1 MSRB3 ROBO4 NAMPT SLC3A2 EEF1A1 ZAP70 FERMT2 GBP2 RGS3 FXYD5 STC1 BGN IER5L TRIM6-TRIM34 RHOBTB1 SLC16A13 IGFBP1 CRISPLD1 RPL39 IRF9

Column: 13024_2023_638_MOESM1_ESM.xlsx-9_SRM_Peptide_CVs-SUPPLEMENTAL_TABLE_9_SRM_PEPTIDE_COEFFICIENTS_OF_VARIATION_
Genes (57): APOE PPIA APOC1 PARK7 OGN LAMP2 OMG THY1 PTPRZ1 CST3 NCAM1 DDAH1 CD44 ALDOA GDA DKK3 PEBP1 PKM ALB GAPDH VTN NPTX2 L1CAM LDHB GOT1 C9 APOC2 YWHAG ENO1 TPI1 PON1 SPP1 VGF GSN PGLYRP2 MDH1 NPTXR ENO2 NRXN1 DCN HBA1 LAMP1 CALM2 LDHC AHSG SMOC1 KNG1 SOD1 YWHAB CP CHI3L1 APOA4 PRDX2 F2 YWHAZ SCG2 HBB
